Gene lists read by software from the paper's tables and supplementary files (Rummagene). Names were converted to human gene symbols, whatever the organism studied; row order is not kept.

Genes (2394): PARP3, ALDH18A1, FLCN, PSMA4, DNPEP, GRAMD2B, NICN1, GNS, CAMK1G, SLC16A4, TTPA, WLS, RNF14, TBC1D17, ADARB1, MLH3, NR1D1, SMARCD3, KYAT3, DACT2, KDM8, TNFRSF19, DDB2, NDRG1, LSM7, HIVEP1, DBP, MYD88, GJB1, RPS18, SRR, PIP5KL1, PLIN2, KCNS3, KCNIP3, IL33, SMARCA2, SNRPD1, RGS8, RIMS2, FRMD4A, RIMS3, TCEAL1, WBP1, IFT81, SMS, PREP, KCNH8, HNRNPR, TMEM141, TMEFF1, STAMBP, GNPTAB, RPS3A, SEZ6, GTF2A2, PPFIA4, VPS41, HACD1, ACSL6, JPT1, GRB10, EPS8, CLCN2, CHMP2A, SLC25A33, PEMT, FBLN1, TUBA4A, CPNE9, STEAP2, ZYG11B, PPIL6, AACS, PAPSS2, GNAI1, C3AR1, BDH2, PARP9, RPS25, EMILIN2, SYNPO, UBE2Q1, UBXN2A, SSRP1, EPHX1, CCN1, DOCK5, BCCIP, CD81, MED7, LRP11, PHC2, CRELD2, HIGD2A, PPFIBP2, CHDH, B4GALNT4, PISD, GMPS, KATNAL2, CADPS, GPD2, PRDM8, MSN, REXO2, VSTM2L, DLGAP1, WDR6, METRN, SLIT2, SH3GL3, ALKBH6, CD109, COPB2, UBAP2, ULK3, SPRY1, MOCS2, LGI2, RIMS4, RRP12, SERINC3, LYPD1, OLFML1, SERAC1, NDUFS2, ACTR6, SLC6A11, RPL18, MAP3K6, TMTC2, KCNK1, IMPDH2, SLC24A2, ZBTB20, LILRB4, PRKX, TLR6, NAXE, RIDA, INSL3, RPS2, GABRG2, SHMT2, FAM234A, LRP4, CHGB, GABRB2, ATP9A, HDAC8, SCOC, CTSZ, FNTB, POGK, LGALS3, MTERF4, MYH7B, CELF6, APCDD1, NANP, ULK2, GRIA4, RAP2C, SLK, ATP6AP2, TTC3, UBE2E2, RARS1, RTL6, SGCE, LIN7A, GSTM2, HK2, HMOX2, TLE5, HDAC1, RPS11, TRIM66, HSD3B7, JAG1, NSD2, ITM2A, GABRG1, PYGB, NOS3, DNMT1, VPS33A, NME3, SHD, BRF2, MAP2K7, SNX14, P2RY12, LYNX1, KCNA5, FOSL2, NCOA4, PLIN3, RAP1A, SOCS3, NIN, ACSL5, PACRG, NGEF, CACNA2D3, PTCH1, PPM1A, PLA2G7, PJA2, SCAMP5, DEPDC7, FASTKD4, RASL11A, FOS, GPR176, KCTD12, LDHB, PHLPP1, SLC2A13, LAS1L, LPL, ADCY8, NPRL2, ACSS2, RBM7, MTRR, CYGB, GPR17, ZDBF2, FBXO41, TRIOBP, LPP, MPPED2, PHF13, MECP2, CCDC85B, HMOX1, HOOK1, TRAP1, PIN4, RALB, IGFBP7, SULF1, CORO2B, CNDP2, IRS4, TNFSF13, SDC1, FLNA, CRIP2, UBE2D1, TGM1, TUT1, OTUB2, ASPA, CIAO3, JPH1, MRPL17, USP11, EVA1A, CMAS, NRIP3, LRRC4B, CNNM2, CLIC1, SPRY2, DRC5, SH3GLB2, PRKAR2A, RPL26, C1QTNF4, HS3ST2, ATXN1, CABLES1, CFP, SEC61B, TARS3, BAX, VRK3, CEBPA, FMO1, TACC2, SDHC, ADAMTS5, NPFF, IFT56, PANK4, GDA, GNG13, BTG3, DOCK10, GPRC5B, SYT1, AKT3, MORN2, ARNT2, HMGA1, ASAP1, PIM2, CLDN10, CBX6, SNRPD2, RERG, PTX3, GJA1, SOAT1, MPC1, TINF2, PAQR3, ANKRD13A, GDF9, CNTN4, RRP1B, APPL2, B3GALT1, TRIP6, SGPP2, TIPIN, ARFGAP3, FBXO45, SLC15A3, UBE2A, RETSAT, SLC25A53, ARPC2, TAPT1, FNDC5, ARHGAP24, ELK3, NT5E, GPR68, ACYP2, LRRC4, RASA3, FBL, ABCC1, NOC2L, PHTF1, DNM3, TPPP3, MYO1C, ABHD6, MRPS6, PTPRO, VSTM2A, EFHD1, GMPR, IFT54, PTMS, FBXO32, PRSS23, RUFY3, CDS2, AHNAK, SEC13, ACHE, ATP2A3, ZFAND1, THOP1, BRMS1, USP30, RYR2, GCH1, SGMS1, OSMR, CEBPG, NDRG3, USE1, MKX, NFE2L1, FASN, RANBP3L, CD151, IDH3G, MET, BNIP3, NEK6, RAP1B, PSD2, SCCPDH, SLC9A6, CSTB, RNH1, TXNDC17, ARHGEF6, ACSS1, CNR1, LSAMP, CTSF, HDAC11, APRT, C3, BRD2, BCHE, PDRG1, FGFR1, GALNT15, GOLGA7, APH1B, PPP1R14C, COA3, ADPRH, CCNJL, ME3, BHLHE40, SYNPR, TNFRSF21, SSR2, STAU2, IFI35, RPS5, EFNA3, KCNU1, CDH22, RUSC2, AHR, COL11A2, SLC6A5, CNN3, RASGRP2, ISCA1, ITM2C, SNCG, STK38L, S100A4, CHORDC1, UBE2H, SNAP91, FBXO44, RAB9B, CIB1, NGF, ENTPD3, ATF5, SLC35D3, FXYD5, DECR1, PROS1, PLAC8, PLEKHO1, NDST2, PSME2, UBE2F, TMEM50B, BBOX1, PGD, GLB1, XBP1, MYH9, PALLD, ATP5PB, ARHGAP4, THRSP, ISCU, RORB, GRPEL1, UBE2N, AP1S1, UNC119, MBD2, GRID1, WIPF3, NOL4, ITIH5, FBXO2, HOXD9, RPS6KA1, PGS1, GSTA4, PAK1, TUBB1, FUT8, TDRD3, NALCN, FMN2, ANKRD26, TNFRSF1A, ADGRA2, PCDHA1, NELL2, BIVM, SPG21, ANO6, TAX1BP3, GJA9, OPRL1, FTSJ3, FLNB, ACYP1, ICA1L, ATP1B1, FOXN3, TSC1, HNMT, COPG2, CREB3L2, CYP1B1, PDXP, SLC46A3, LCN2, ADCY5, ILK, ANP32B, CAT, RASGRF1, KCTD13, SUSD5, LBX1, SLC10A4, DDX19A, CHST10, DACT1, SNX13, BCKDHB, MAPK12, MYO9B, CDH7, ERGIC3, PPP1R3C, TOR1AIP2, XDH, FXYD7, SCRN1, GNPDA1, RPL13, COMMD8, TSPO, DUSP15, TSPYL5, IFT172, POU3F1, DLG4, RHBDL3, UQCRFS1, NBR1, CDKN1A, CDK18, CRY2, IMP4, LARS1, HCFC1R1, RARRES2, HEPACAM, PDGFB, ST3GAL6, QRSL1, KANK4, IER5, PGBD5, MGAT4B, NDUFA3, TIRAP, PPP1R14B, CCDC25, EPM2AIP1, SRXN1, MRPS28, PRRX1, RFX5, MREG, ELOVL1, ETS2, ELOVL2, NUDT14, TMEM38A, ADAM23, LTBP2, CCL7, OAF, BAG3, SLC6A6, GNPTG, TRIM3, BDH1, TMOD3, ANXA2, GKAP1, ACOT9, COMP, EIF3L, DPP10, ALOX5AP, CEND1, GRIA3, S100A9, PRIM1, BRI3, NSDHL, SHROOM2, PLXDC1, EVI2A, ANGPTL4, STMN4, CDK5, RUNDC3A, KCTD10, TTC4, NOCT, DDAH1, HMGB3, TRDN, RPS27L, PRKRA, GABRB3, NTNG1, SERPINE1, ZDHHC20, RPL35A, CYC1, ELAVL4, SERPINI1, KCNIP4, LMTK1, WDR13, PLEKHG2, SFXN4, LRRC45, CHN1, PMEPA1, GRM5, NSUN2, TMPRSS5, JPH4, OSBPL2, CALM2, KCNN2, TREX1, RNF157, TCEA2, SLC3A2, EIF4E2, KTI12, ST3GAL1, HOPX, ATAD3A, STAC, GPR45, RAPGEF2, PDIK1L, SFRP2, ZSCAN18, WDR35, PSIP1, NR1D2, CCDC80, OLFM3, ENO2, UAP1L1, MYPN, THSD1, NACA, FBXO25, NUP205, PTGDS, EDN1, GPR108, USP6NL, ZNHIT1, NLGN3, RAB31, CBY1, MOB3B, POMT2, TMTC4, POLR2L, S100A8, DENND4B, SLC25A18, GTF2IRD2, TFPT, SLC25A12, SPARCL1, NSMF, SUB1, DTX3L, FAF1, KCTD7, TFDP2, ROBO1, PTHLH, RP9, FBXO9, RIOK3, HIP1, LSM8, CACNA2D2, COX6B2, BMP4, PHYHD1, ERC1, PVR, NSMCE1, BANF1, ATP8A1, ACTN1, HSF4, CHN2, NRN1, SPHK1, RAB32, ELOVL4, RRAS2, RPL4, PPBP, RBP1, RAMP3, TGM2, ASCC1, FN1, PLCH2, PLXNB3, IKZF2, VEGFB, SLC35F4, SLC24A3, H6PD, PRPF19, CNIH4, CAMK2G, CLEC4D, CCT6A, KCNG4, RPL12, XPNPEP1, RPS27A, UQCRH, FKBP10, HBS1L, CHIC2, TCP1, CLIP3, MOG, QDPR, HOXB2, PSD, TCOF1, DOP1B, DZIP1, EBF3, NDUFB2, SUSD2, RALYL, CH25H, CACNG2, RDH12, EMG1, MEN1, COL5A2, MPP1, DDIT4, EGFL6, KARS1, RPL34, GPX1, PPM1G, PLCXD2, SULF2, CCND2, SET, HCLS1, PLSCR3, NUDT9, FADS1, RAB11FIP4, SSH2, RELA, GLRA2, AIMP1, S100A16, GALNT6, RANGRF, MAB21L2, TMED8, RAB3C, ZDHHC24, ENTPD5, GNG8, CYP39A1, GRIA2, FN3K, GABRA5, MAGI3, DOC2A, LCLAT1, TNFRSF12A, CXXC1, GLS2, RAMP1, USP29, PRKCQ, ALOX5, TSPOAP1, RPS19, ZMYM2, GRB14, E2F4, ZYX, NUCB1, PANK1, ERH, ASF1A, TRIM36, SRC, EIF5A2, RBBP8, PTPRA, CXADR, MAPKAPK3, SLC25A39, TGFBI, SLC8A1, LGI1, ECI1, U2AF1L4, NSF, FBXL2, PRDM4, TMC6, HACD3, CFDP1, GUK1, CYP27A1, MCFD2, RPL10, ACTR3B, ELMO2, PLA2G4E, ICAM1, CACNA1B, SLC4A1AP, TFRC, NIP7, PGM1, SPOCK2, SDHA, GTF2I, LMO2, VSTM2B, CADPS2, PODXL, NECAB3, PLOD3, CCDC3, BICRA, SPON1, BCL11A, RCAN1, TRPV2, TGFB1I1, TNRC6B, CYBA, DDX39A, ALDH5A1, PSMC2, STX16, GNE, UCP2, PDP1, DOCK9, ATP5MC2, TRMT13, GNG2, CHPT1, PLD2, HLF, ADCY2, NGDN, EML2, KCND2, TESC, CHL1, LRRFIP1, ELAC1, BMP1, GPRASP2, TUBGCP4, CCDC85A, ATP6V1A, NDUFA11, CCDC137, PPP2R2B, CASD1, UCK2, TLN2, PNO1, CALB1, MYH14, LTBP1, CNNM1, UHRF1, SLC35B1, ZMAT4, RAC3, IER2, ASPHD2, PTGS1, EHD3, KLF12, ACAT1, SMTNL2, ELOF1, HSPA4, CAMKK1, PYCR2, PAK1IP1, EXOSC1, PGRMC2, TRPT1, IL10RB, SSR3, PNMA2, DENND5A, EMP3, SRPK3, USP21, NEFL, GLOD4, CELA1, CYFIP2, SNRPE, SRGN, MCM2, ARHGEF4, ABCC8, FSD1, RAN, WBP2, EMP1, CPEB1, NFASC, INHA, NAA16, ATP8B1, CRYAB, AMACR, RPL36, H1-10, AK5, NUS1, PIK3R3, ARHGAP20, RASGEF1B, ARG1, CDS1, SEC16A, CAPN2, SEMA5A, SURF4, MON1A, FTO, SMPD3, AXL, MYBBP1A, SHH, PXDN, FBXL16, CLCN6, DPT, KIF3A, LANCL1, VLDLR, CACNB3, MCF2, MYT1L, RDH5, CAD, HK3, CHD4, RYR3, PIGK, HTR1A, CSDC2, WDR17, TCERG1, LAMA4, DIXDC1, APLP2, NARF, NEFH, RRAGC, AIP, CCT7, CDK5RAP3, BTAF1, LHFPL4, TPST1, LYAR, SNX27, PLEKHB2, SORD, ACTN2, SLC27A2, ATP13A5, VCAN, KLHL4, MRPL57, ENTPD6, RENBP, HAGHL, DCBLD1, SLC25A40, HAPLN3, TTLL1, CLPTM1L, TLE6, ASPH, CBLN4, NCOA2, GALNT9, NOLC1, RPL38, SORBS2, PGM2L1, NXPH2, CHST11, AMN, TMEM106A, PHF5A, PPAN, RGS5, SERPINH1, DDX21, GIT1, TGIF1, CERS2, ADAMTS3, CDK4, GNL3, DIRAS2, GRIK5, PSMD14, SLC22A17, ZBTB11, RBPMS2, ABHD16A, EMC8, MMP15, GPR155, IL2RG, POR, CBLN1, SUSD4, CDK14, CERT1, THRA, ARHGEF10L, SHC4, THY1, SPAG1, PCDH7, TRAF3IP2, CNTD1, DBNDD1, DUS1L, RBAK, PTPN3, PER3, TYROBP, CBFB, PGRMC1, SNAP25, FBXO3, KCTD6, RPL28, SLC25A27, GAL, BLOC1S5, NRIP2, CHODL, TMUB2, CD14, TAC1, ELP6, CAPNS1, PDE3B, S1PR2, ODC1, SPTLC2, HDDC2, HIP1R, GRIN3A, RELN, TMEM130, DCUN1D4, GPM6B, NPY, LRRC4C, ERMP1, PDE7A, SOX4, PHOSPHO1, S100A13, MRPL50, FGFRL1, RPS4X, OAT, IGSF1, PPP1R3F, DDX41, DGCR6, PSMC3, RIPK3, INTS11, SLC37A2, TRIM21, EMCN, ESR1, ARSB, SLC8A3, MICAL1, MKRN2, PDE7B, MEA1, GALNT11, TMEM178A, LRRFIP2, CSRP1, MTMR14, PPP2R2A, SS18L1, RGS4, BLOC1S4, MAGI2, KCTD9, IRGM, CRYZL1, SSR4, TMEM100, SDHD, RTN2, TMEM108, CNTN1, TMEM191C, KCNH2, LIMS2, MXI1, VWC2, CIDEB, IDH3A, OCLN, RNF170, ANKRD29, EXTL1, IL18, SEC23B, LRP12, TLR2, MTMR11, SH3BGRL3, STXBP6, KHDRBS3, APBA2, RPL29, CDCA4, MRPS24, CACNG5, MSRB2, TMCC2, PROM1, FRY, MBOAT2, OTUD1, MPDU1, MMD, VSNL1, NCF2, CAP2, RASGRP1, NUP160, CYS1, WWC1, SBF1, TRPM2, TOX3, LARP6, RASSF7, PDCD5, SERTAD4, USP48, ARAP3, BRCA2, NRCAM, LIN7B, ANXA1, RPS8, MARK1, TMEM98, SLC33A2, DTD1, NDUFB10, TMC7, CNTNAP4, TWSG1, PPA1, EHD4, ZFYVE1, SRM, MPHOSPH6, SLC2A8, PSMD3, MAP2K4, UGGT2, IP6K1, NOL12, GSTM1, TEX2, MATN4, PPP2R1B, PTPRC, CDC42SE1, PXMP4, CNTNAP2, NDUFV2, KCNA6, RAI1, ASTN1, NDUFA9, COPZ1, TRAM1L1, BRSK2, THBS1, PCP4L1, SNX24, PLCB4, NALF2, ACKR3, KCTD8, NCOA7, ANKRD13D, EHD1, SCN1B, PAQR9, KLF15, ASIC1, SLC38A3, RHOU, ATPAF1, H2AZ2, TRMT6, WDR74, NUDT16, SLC5A7, ITIH3, SLC6A7, CDT1, PIR, SESN3, ABHD8, DNAJB4, RPS14, AMOTL1, PCLO, ABCA1, ADCYAP1, ART3, LRRC59, CTNNBL1, EPHA2, MDFIC, ACTN4, MAK16, PITPNM1, HOXB5, RNASEL, AHCYL1, KBTBD11, TMEM106B, ITIH2, MTX3, FEZ1, UGT1A9, TAF9, RPL22, BCAT1, TSPAN2, VGLL4, NDUFS8, CD44, TMEM126B, CNIH2, SCAMP1, PTP4A1, KLHL8, CCN2, AP1S2, CAND1, IRGQ, BAIAP3, ABHD3, CHEK2, GFER, FDX1, MIDN, SCN4B, FAT3, CD93, BCAS1, TWF1, CRIP1, PHYHIPL, CRTAC1, RAB6B, KCNC4, FYB1, PDGFD, KIF22, OGFOD2, TMEM86A, TMX2, TAGLN2, CACNG3, RAB30, RBBP5, MAGED2, TBXA2R, ADGRL3, HAPLN2, KPNB1, PRKCI, DYNC2LI1, TNFAIP6, TMEM185B, HERC3, C1QL3, ATP10D, PTN, CUL1, SLC25A11, NPB, DDX25, DHFR, MAPRE1, IL13RA1, RCHY1, RSRC1, ATP6V1G2, PRMT5, ARHGAP26, AMPD3, SLC18A3, MYC, ITGB5, CALR, DDB1, GOSR2, FOXK2, RXRA, EIF3J, SBNO2, PDYN, RIT2, VPS33B, NRP2, MICU2, CAPG, LRRTM4, PRKAA2, TSPAN3, NEGR1, TMEM35A, SYT11, CADM3, CRBN, AFF3, TRIP10, MPPE1, SNN, MGLL, OPCML, FBXO38, PROCR, OCIAD2, UTS2, MTHFR, ESRRG, CDH11, MEGF9, PCNA, ZDHHC12, SAP18, DDT, SLC6A8, MIB2, SH3BGR, CARD6, GPD1L, GRB2, DYNLT3, ZAR1, TMEM120A, ATRNL1, NCS1, SPRR1A, FLYWCH1, NHP2, ZMAT5, NPPC, GCDH, GTF2E1, BRPF1, UPF3B, MID1IP1, COX19, CTSK, MYOC, CCNDBP1, SRA1, ABTB1, GNA12, TUBB6, KCNE5, CDC73, MCEE, ZMPSTE24, ARL4C, AHCY, CD53, CPT1C, NRXN3, RAB33A, FGF12, ECSIT, RPS6KA3, YAP1, GPSM2, SLC19A2, AGPAT3, EIF3B, RDM1, BTG1, MED10, STAT5B, ATP13A3, CHD5, DNAJC6, RSBN1, GRTP1, PPP1CA, FGFR3, ABCA2, FMNL2, NDRG2, THAP7, MEGF10, METRNL, TIMM17B, GAD1, SLC25A4, S100A6, CAMK2B, SYN2, ELMO1, CAMK2N1, NPM3, HNRNPM, LRG1, CACNG4, P4HB, ATRN, NR4A1, SNPH, JPH3, KAT2B, PYGM, DPH3, HSPD1, ARFGAP1, USP33, MED28, ANXA7, ADPGK, PLCD4, CIAO1, FBXO8, AGO1, SLC9A5, ENPEP, AMPH, FGF14, H3-3B, EIF5A, ABCD2, MRPS25, CCDC13, TEKT5, PPP1R13B, EIF4B, SORT1, RPL17, PARP2, AVPI1, GRM7, DNM1L, PTGS2, BAG4, ATF1, ZFP36L2, RNF125, MRPL46, ABCG4, NUCB2, OTUD3, SNRPA, SIRT4, ID4, RPS16, DHRS1, MKKS, ARMC5, KMT2C, DHX16, CNP, AQP4, CHIC1, TMEM115, EGFL7, KRT1, LRRTM1, SCN2B, DCAF11, PARP14, ANKMY2, RPL24, UQCRC2, RPS28, GSTCD, ZIK1, UCHL3, LOXL1, NECAP1, DAAM2, MTERF2, MAPT, ERP44, HAPLN4, CSPG5, STMN3, HSPE1, ASAH2, CLGN, CCL4, IGFBP4, KLHL22, TRIB1, IFRD1, GSTZ1, PLEK, YRDC, PRPS2, LARP7, ABCA9, NAP1L3, CHRNA4, THBD, GLRB, HBEGF, FAR2, F13A1, GNG4, MAP1LC3B, PRPSAP2, SSNA1, DACT3, CAMKV, ATP1A3, SYDE2, CTSC, PPP1R1A, GPN3, GSTM5, NEK9, LBH, PPP2R5D, SFRP1, MYRIP, CEBPB, HEPH, ATL1, SNX15, PCDH9, RPP21, PNPLA6, AKAP12, RGS16, MAST3, NMI, AIFM3, KRCC1, GUCY1B1, RPS6KL1, LRRC14, SLC35F1, SLC22A8, C1QBP, WNK3, LIMK2, KLK8, SLC25A25, MCM4, TSPAN7, LHFPL3, SNCA, CDH10, KCNA1, CAMK4, TRIM32, CD83, NIPA1, INPP5B, RNF13, PEX7, DLAT, ADAM11, JADE2, LRFN5, SAA2, ABHD4, MRGPRE, PSMD12, FNDC4, LRRC3B, ALDH1A1, FGF1, SRPK2, PITPNC1, GPR137B, SNRPG, SPINT2, CCK, PRMT8, KCTD4, PSAT1, GPT2, CDK5R1, EZR, JUNB, TYRO3, PKIA, STARD10, CD84, CCT5, ELAVL3, ASB8, GTPBP3, KRTCAP2, FBN1, WDR4, IFITM1, PLEKHH1, MPND, GBA2, HAPLN1, LNX1, MCL1, MGAT3, KCNIP1, COL4A1, PLPP7, CAVIN3, DZIP1L, CDO1, YPEL3, LMNA, RNF19A, GSN, RIMS1, SLC7A1, LCAT, PTPRG, LYVE1, NNT, CTR9, ALS2CL, SNCB, VSX2, GADD45A, MPDZ, CDAN1, PNKD, KRI1, RPP30, GPR37L1, GPAM, ULK1, ACOT11, GPR22, SERPIND1, TAGLN, FLT3, RHOC, DDX42, SEC24D, RTF1, SCG5, TOMM40, CGGBP1, ACSL3, COL4A5, BORCS5, BIN3, H2BC21, GPR162, SLC39A6, ELAC2, SPSB4, GSTT1, RAB2B, CHMP6, SLC15A4, FBXO21, FAIM2, DLEU7, HACL2, LGR4, ADAMTS9, BMS1, RND2, RAD54L2, MBIP, PDLIM7, ATG9A, IARS1, NECAB2, POLR2D, FSTL5, SLC4A10, EXOSC10, HCCS, IFITM2, PNPLA8, COL5A3, NFKBIZ, STAT6, NEBL, SRF, RMND5A, MAL, TMBIM1, RCC1, TMCC3, MRPS22, IFT22, TMEM43, ELL2, STX7, TSPAN4, THTPA, GNAL, SQLE, PNCK, IL1B, TRAM1, POLD4, PSMD13, ATP5MF, PTGFRN, SULT4A1, ARL5A, ASB6, RTN4, HCN2, PTPRR, PRKCE, ECM1, SMAD7, NAP1L2, EXOSC8, ANKRD46, ABCB8, B4GALT5, NXPH1, PDCD6, MMRN2, BYSL, LUM, CTPS1, NOTCH4, CTSO, RTP4, CHGA, LAPTM5, S100A11, NCOR1, LYPLA2, SF3B3, MXRA8, TUSC3, SELPLG, SIRT2, RPH3A, CMBL, VASP, RPL36AL, SF1, NINJ2, EXTL2, CASP1, TKT, RPS15A, OMG, GGT7, SLC35F3, XYLT2, SPOCK3, UXT, ADAMTS20, SYT3, PTGR2, EFEMP2, PEG3, RABAC1, RPP25, SLC25A14, TSC22D3, LONRF2, PWWP3B, SDK2, TPRA1, FADS3, SYVN1, GFPT2, ITFG1, PPARGC1A, WDR7, PLAAT1, NEIL1, EXT1, RPS6KC1, ST3GAL5, PARVG, SMAD2, FGF13, MMP3, PSMB3, PICK1, MAP6D1, RAB28, ZFP14, GAB1, DRD2, HDAC7, PAQR6, DMAC2L, CAV1, MAGOH, JUN, GMPPB, LMBR1, TRIM25, RPS26, SCN3B, CHST8, FIG4, SPCS3, MIER3, RFFL, ADH5, SOX11, GM2A, SH3PXD2B, PADI2, FLNC, PPP4R1, IFITM3, RAB40B, IRF1, TMEM25, TPD52L1, CDH8, RAB39B, LIX1L, CACNA2D1, NME2, EIF3G, HS6ST2, PGPEP1, LMF1, BOP1, GUCY1A1, PTPN12, PECAM1, FUT9, METTL1, DPYD, PRODH, RPLP2, LLGL1, EBAG9, DUSP1, LDHA, PIGZ, CMTM5, COL16A1, ATF3, GPSM1, VPS13C, UBE3A, RBBP9, NUDT13, RBBP6, LHFPL6, RDH10, PAQR7, MTUS1, FABP3, TACR3, MYADM, CX3CL1, PTPN6, RNPS1, SOX10, NADSYN1, PTPN1, DDX18, ARL8A, WDR43, ASRGL1, SLC10A6, PLP2, PEX19, PLCB1, CYP46A1, SLC7A2, FA2H, CCDC47, FBXO7, GADD45G, CPEB3, CPM, SNX25, PLAUR, RELB, RELL2, RABEP1, CTSD, PDLIM4, ATP5PD, LRIG1, FCER1G, OGT, VMP1, TAF11, SLCO1C1, ZFPM2, KLC1, SDC2, DDX27, ADAMTS1, LACTB2, ACADM, MYL9, RNF19B, ABAT, TSR1, SPAG5, YAF2, BBS4, RRBP1, SYNGR2, COX7A1, FBXL12, ADARB2, GPR135, MRPL40, ELOVL5, CDK6, GPR85, GAP43, DKK3, ADGRB3, RPL15, NUP62, TMEM59L, WDR41, PCSK2, RNF2, PA2G4, NKIRAS1, MTCP1, SLC6A1, RBM8A, POFUT4, CLN5, ZNHIT3, PIP5K1B, SYT2, TUB, SIPA1L1, MAP3K3, ARPC1B, PDK2, TMEM179, SPSB3, ANKRD28, ELOVL7, PLP1, STK40, SERTAD1, CLSTN1, PAQR4, BUD31, ZBTB1, PCYT1B, TPTE2, RNF8, COL9A1, LRIG3, WDR36, PDPN, SPRED3, CYB5R1, NPL, LMAN2, MAFK, S100A10, COL19A1, TUT7, PALM2AKAP2, FYRD1, STRADB, PTPN9, PTPRZ1, CYP4X1, KDM4B, TMT1A, SV2B, VGF, VIM, NRBP2, HECW1, TRAPPC10, BTBD3, DYNC1I2, NOP14, CSRNP1, CIDEA, CEBPZ, EGR1, GADD45B, SLC6A15, CALY, TOR2A, TSPYL4, CCDC106, RCL1, TRAPPC2, NPM1, PDIA6, SFXN3, TAGLN3, CLEC7A, NRAS, YIPF5, TMED9, NOTCH1, PODXL2, PTPRT, MBD3, MAP4K2, PPIB, FBXL17, SEC22B, DDIT3, ADCK2, PMPCB, NR3C2, ASL, ACO2, SPP1, TIAM1, EIF6, CEBPD, IER3, NME1, GABARAP, RPN2, PSME1, HSPB1, ADAM9, RWDD2A, HSD17B11, ATXN7L3, TSC22D4, SNRPD3, TSPYL2, SNX9, S100A1, APOE, RPS23, PFN2, G3BP2, GRM3, SORL1, NIPSNAP3A, KCNJ16, ENTPD2, GABRA2, CNTN6, CDC42EP1, HIGD1B, ANAPC2, IFT80, RALGDS, ETV5, CABLES2, ICA1, ACTG1, SLC17A6, SLCO2B1, SNU13, SKAP2, RPL13A, ITGB2, TMEM132E, INTS5, SIL1, EXOC5, GPR37, PGM5, TTYH1, GNG12, UPP1, CSF1R, MORF4L2, ARSG, MOB1A, HOXA9, XPO5, SLC6A9, IVD, ZCCHC12, HSD11B1, HOXB8, KLHDC1, DTX1, PAQR8, GRWD1, GABRA3, ATP2B2, PDE1B, SAMD4B, TGFB1, GBP3, LMTK2, TST, RPS24, COL2A1, RASL10B, NDUFB9, ELOVL6, TM4SF1, PPRC1, AP2A1, HEY1, FNDC3A, WASF3, FAT4, RRAS, CDC25B, LGALS1, SPRY3, PRKACB, CDC37L1, PDLIM2, DIS3, DNAJB11, OPN3, HRH3, EEF1E1, IPO4, IL17RA, LCP1, CLMN, CCDC92, APOL2, UBE2Q2, CMTM7, SLC15A2, GOLPH3L, HTR2C, ECHDC1, RPS7, KCNMB2, SAV1, HSPB6, COL4A2, CD68, KCNJ14, MAT2B, SIN3B, ARRB1, ADCY4, KCNA2, CPNE6, TMED3, TNFRSF1B, FXYD1, PHACTR3, FCGR2B, DLC1, CUTA, DIP2A, DAB2, ADCK1, SERPINE2, LGALS9, VPS16, PUS7L, EMC6, MMP17, MAN2A1, MACROD1, IGFBP3, WDR46, APIP, STMN1, GFRA1, NAT9, LAPTM4A, TDG, SYT9, DHX37, TCEAL9, RPL23A, SLC1A5, PLPP4, GPM6A, SUMO2, EGLN3, DUS3L, SIVA1, GDI1, PIGO, RPL32, TIMP1, RHOJ, DHH, BSN, ZCCHC7, TARS1, CADM2, FADS6, TNFAIP2, TMEM50A, SCN1A, ANKRD9, SLC1A3, POU3F3, ANAPC10, UBL3, NUDT8, QPCT, LINGO1, RPL7A, SULT1A1, DAB1, CNN2, PGM2, CELSR2, LRP8, MCOLN1, KRT25, ATP6V1D, FNBP1, ANXA3, FBXL15, CLDN22, ATP7A, SNAPC2, AP1M1, ARMCX4, NEXN, RHBDD1, CAV2, RNF123, NMRAL1, DAZAP1, SFRP4, MAPK9, ABCG1, NPR2, ELMOD1, MVP, POLR3D, PDE8A, EXOC6B, RPL18A, ANKRA2, MYH10, GPNMB, CSF1, NAPB, GJB6, SLC5A6, ANGPTL2, MAB21L1, ENPP2, CST3, PHYHIP, RAP1GAP, LAD1, BCKDHA, RPL6, NAGA, CTTNBP2NL, SDCBP, TM7SF2, NDUFB5, PPM1M, RPL8, RAB3A, CCNG2, NMD3, SLC32A1, FNDC3B, MPPED1, WDR24, FCGRT, PCYOX1, VANGL2, ATP13A2, PPP2R2D, TIPARP, DHX8, PFKM, CSNK1G1, KLHL13, BNIP3L, UBLCP1, PLPP2, PEX11B, STAB1, CKAP4, MMD2, KCNJ3, CIRBP, NUDT12, TBCB, SLC7A10, GPD1, SSX2IP, RHBDL1, MAGEH1, STEAP4, PRPF3, THUMPD2, SLC39A12, RPS15, RUVBL2, NDUFA8, SNX1, IQGAP1, TOB1, TMEM33, ADAMTSL4, DDX54, SLC27A1, MANF, SNRPB, SLC39A11, LAP3, VAT1, RGS7BP, TGFA, FKBP1B, HSDL2, PFKFB2, TMEM132A, AGAP1, CRH, PAIP2, RGS11, RAB37, SVOP, LDLRAP1, GABARAPL1, EVL, SLC35B3, RGS10, GDPD1, CSNK2B, DCLK3, TNFAIP1, APOC2, TMEM169, RFX4, NTSR2, LGI3, MAOB, PHGDH, PPM1E, MRPL47, BRD4
Column: 12864_2013_5470_MOESM1_ESM.xls-SCI_24h_GSE5296-gene

Paper: PMC4046673 (part 3 of 4)
